Paper: PMC5812196
Gene lists read by software from the paper's tables and supplementary files (Rummagene). Names were converted to human gene symbols, whatever the organism studied; row order is not kept.

Column: 13148_2018_Article_448.nxml--Gene
Caption: genes with significant differences between these two groups are shown in detail in Table **2**  Differences in gene expression between cART recipients and noncontrollerscART recipientsSETDB1PRMT6SUV39H1DNMT3aDNMT3bMBD2HDAC1HDAC2SIRT1
Genes (7): HDAC1, HDAC2, MBD2, PRMT6, SETDB1, SIRT1, SUV39H1
